Paper: PMC8786738
Gene lists read by software from the paper's tables and supplementary files (Rummagene). Names were converted to human gene symbols, whatever the organism studied; row order is not kept.

Column: Table_1.XLSX-explanatory_section-Unnamed_12
Caption: The original contributions presented in the study are included in the article/**Supplementary Materials**  Click here for additional data file
Genes (4): EXOSC8 EXOSC10 EXOSC9 EXOSC2
